Paper: PMC9935668
Gene lists read by software from the paper's tables and supplementary files (Rummagene). Names were converted to human gene symbols, whatever the organism studied; row order is not kept.

Column: 12033_2022_526_MOESM2_ESM.xlsx-STable_2_ICGC-CN_SNP-Hugo_Symbol
Caption: Supplementary file2 (XLSX 87 KB)
Genes (20): CSMD1 CSMD3 DNAH5 FAT1 FAT3 KMT2D LRP1B MUC16 NOTCH1 PCLO PIK3CA PKHD1L1 RYR2 SYNE1 TP53 TTN USH2A XIRP2 ZFHX4 ZNF750

Column: 12033_2022_526_MOESM1_ESM.xlsx-STable_1_ICGC-UK_SNP-Hugo_Symbol
Caption: Supplementary file1 (XLSX 272 KB)
Genes (20): CSMD1 CSMD3 EYS FAT4 FLG HMCN1 LAMA1 LRP1B MUC16 MUC19 OBSCN PCDH15 PCLO RIMS2 RYR2 RYR3 SPTA1 SYNE1 TP53 TTN

Column: 12033_2022_Article_526.nxml--ID
Caption: in TCGA, and the DEGs are displayed with heatmaps and volcano plots in Fig. **1**  Multivariate Cox regression analysis risk modelHSPA6S100A12FABP3CACYBPNOS2DKK1STC2
Genes (7): CACYBP DKK1 FABP3 HSPA6 NOS2 S100A12 STC2
